Paper: PMC11621060
Source: Rummagene, which extracts columns of genes from supplementary tables. Genes are given as human symbols even where the study used another organism, and not in the table's order.

Column: fimmu-15-1468871.nxml-Table_2-Cytokine_name
Genes (15): CXCL9, CCL2, FGF2, IL10, IL2, IL3, CSF1, IL4, IL22, IL13, EGF, IL6, IL17A, CXCL1, IL18
